Source: Rummagene, which extracts columns of genes from supplementary tables. Genes are given as human symbols even where the study used another organism, and not in the table's order.

Genes (5): CD47, IRF1, JAK2, JAK1, STAT1
Column: main.nxml--Genes
Caption: California, USA. The sequences of the primers of CD47 and β-actin were shown in **Table 1**  Primers and siRNA sequencesCD47β-actinJAK1JAK2STAT1IRF1Negative Control

Paper: PMC8243019
